Paper: PMC10150707
Source: Rummagene, which extracts columns of genes from supplementary tables. Genes are given as human symbols even where the study used another organism, and not in the table's order.

Column: Table_1.xlsx-Supplementary_Table_4-Unnamed_6
Caption: and Sox2, Nestin and SSEA-4 for NSCs; details for all antibodies are provided in **Supplementary Table 1**  Click here for additional data file
Genes (1399): ABAT, ABCA7, ABCG1, ABLIM1, ABLIM2, ABR, ACADS, ACAP1, ACAP3, ACOT7, ACOX3, ACSL1, ACTL6B, ACTN1, ACTN3, ACTN4, ACTR3B, ADA2, ADAM12, ADAM33, ADAM8, ADAMTS17, ADAMTS2, ADAMTSL1, ADAMTSL2, ADARB2, ADCY2, ADCY9, ADGRA1, ADGRD1, ADGRE5, ADGRG1, ADNP, ADRA1B, ADRA2C, ADSS1, AFAP1, AFF3, AGAP1, AGAP3, AGBL1, AGO2, AGPAT3, AGRN, AGT, AGXT, AHDC1, AHRR, AIFM3, AIPL1, AIRE, AJM1, AK3, AK5, AK8, AKAP12, ALK, ALKBH6, ALOXE3, ALPL, ALS2CL, ALX4, AMBN, AMDHD1, AMER3, AMOTL2, AMPD3, AMZ1, ANK1, ANKHD1-EIF4EBP3, ANKLE1, ANKMY2, ANKRD13D, ANKRD52, ANO1, ANPEP, ANXA2, AP2A2, AP5S1, APBA2, APC2, APLP1, APOBEC3D, ARFGAP1, ARHGAP12, ARHGAP22, ARHGAP31, ARHGEF10L, ARHGEF19, ARHGEF37, ARHGEF7, ARID3A, ARK2C, ARMC7, ARMH1, ARPC1B, ARPC5, ARRB1, ARRDC1, ARTN, ASAP1, ASAP3, ASGR2, ASIC1, ASPG, ASPHD2, ASPNAT, ASPSCR1, ASS1, ASTN2, ATAD3A, ATF6, ATN1, ATP10A, ATP13A2, ATP1A2, ATP1B2, ATP2A1, ATP2B2, ATP2B4, ATP6V1C2, ATP8A2, ATP9A, ATRNL1, ATXN7, AXL, AZU1, B3GAT1, BACE1, BAD, BAHCC1, BAHD1, BAIAP2, BAIAP3, BAZ2A, BAZ2B, BBC3, BCL2, BCL6B, BCL9L, BCR, BEST1, BFSP1, BHLHA15, BIK, BIRC7, BLACAT1, BMF, BMP7, BRAP, BRCA1, BRSK2, C12orf42, C14orf180, C1QTNF12, C1QTNF3, C1QTNF8, C1orf105, C1orf159, C20orf203, C21orf58, C2CD2, C2CD4C, C3orf18, C4orf50, CA11, CABIN1, CABP7, CACFD1, CACNA1A, CACNA1G, CACNA1H, CACNA1I, CACNA2D4, CACNG2, CACNG6, CALML4, CALML5, CALY, CAMK2G, CAMTA1, CAPN12, CAPN5, CAPS2, CAPZB, CARD11, CARM1, CARNS1, CASKIN2, CASZ1, CBFA2T3, CBLC, CBX4, CBX6, CCDC102A, CCDC110, CCDC134, CCDC27, CCDC8, CCDC85C, CCDC88C, CCDC9B, CCL26, CD160, CD2, CD226, CD27, CD44, CD7, CD79B, CD93, CDC14B, CDC25B, CDC34, CDC42BPB, CDC42EP5, CDH1, CDH11, CDH13, CDH22, CDH23, CDH4, CDHR5, CDIN1, CDK18, CDT1, CDX1, CELF3, CELF4, CELSR1, CELSR3, CEP170B, CERK, CFAP251, CFAP46, CFAP53, CFAP74, CFAP77, CFAP97, CHD5, CHID1, CHLSN, CHRDL2, CHRNA4, CHST11, CHST15, CHST8, CHTF18, CIB1, CIB2, CIC, CKB, CLASP1, CLCNKB, CLDN11, CLDN14, CLDN3, CLEC2L, CLMB, CLN6, CLTB, CMIP, CMPK1, CNDP1, CNN2, CNNM3, CNNM4, CNP, CNPY1, CNTFR, CNTLN, CNTN4, CNTNAP2, CNTNAP3B, COL11A1, COL13A1, COL18A1, COL23A1, COL27A1, COL4A2, COL5A1, COL6A1, COL6A3, COL7A1, COL9A2, COLGALT1, COMMD1, COMP, CORO1B, CORO2B, CORO7-PAM16, COX14, COX6A2, CPA2, CPLX2, CPNE5, CPT1A, CREB3L1, CRIP2, CRISPLD2, CRTC1, CRYAA, CRYBG2, CRYL1, CSK, CSNK1E, CSPG5, CSTPP1, CTBP2, CTIF, CTNNA2, CTNND2, CTNS, CTSB, CUEDC1, CUX2, CXXC5, CYB5A, CYGB, CYP2J2, CYTH3, DACT1, DAGLA, DAPK3, DCAF16, DCST1, DEGS2, DENND1C, DENND2B, DENND3, DENND6A, DENND6B, DGKA, DGKG, DGKZ, DGLUCY, DHDDS, DHODH, DHRS3, DIP2C, DIPK1B, DKK2, DLG5, DLGAP3, DLK1, DMTN, DNAH17, DNAI1, DNAJC11, DNAJC6, DNM3, DNMT3A, DNMT3B, DOCK2, DOK3, DOK6, DOK7, DPEP1, DPH6, DPP6, DRAXIN, DRC11, DSCAML1, DTNBP1, DTX1, DYNC2H1, DYSF, EBF3, EBF4, EBI3, ECSCR, EDNRB, EEFSEC, EEIG1, EEPD1, EFCAB6, EFHD1, EFNA2, EGF, EGFL7, EGLN3, EHBP1L1, ELAPOR1, ELFN2, ELL, ELOVL1, EMID1, EN2, ENKD1, ENTREP1, ENTREP2, EP400, EPB41L3, EPHA2, EPHA3, EPHA5, EPHA8, EPHB1, EPHB2, EPHB3, EPN2, EPN3, EPS15L1, EPS8L1, EPS8L2, ERBB2, ERC2, ERCC3, ERF, ERGIC1, ERLEC1, ERN1, ESPN, ESRRB, ETV4, ETV6, EVI5L, EVPL, EXOC3L4, EXOSC7, EXT1, F7, FA2H, FAAP20, FADS2, FAIM2, FAM131B, FAM167A, FAM184A, FAM184B, FAM20C, FAM222A, FAM240B, FAM78A, FAM81A, FBLIM1, FBRSL1, FBXL19, FBXO11, FBXO41, FBXW4, FCHO1, FDFT1, FGF1, FGF18, FGF8, FGFR3, FHDC1, FHL2, FIBCD1, FKBP5, FLI1, FLNB, FLRT1, FLT4, FOXK1, FOXO1, FRMD4A, FRMD4B, FRMD5, FSTL3, FTCD, FUBP3, FXYD6-FXYD2, GABBR2, GABRG3, GAK, GALNS, GALNT10, GALNT9, GAMT, GATA3, GATA5, GATA6, GATAD2A, GATB, GCH1, GCK, GCOM1, GDPD3, GFPT2, GGA1, GGT1, GHRH, GIGYF1, GIPC1, GLB1L2, GLI2, GLI4, GLIPR2, GLIS2, GLP1R, GMPPA, GNA11, GNA12, GNAT1, GNB2, GNG7, GOT2, GPC1, GPER1, GPI, GPR12, GPR132, GPR156, GPR157, GPR161, GPR39, GPSM1, GPT2, GRAP2, GRB10, GREB1L, GREM1, GRHL3, GRID2IP, GRIFIN, GRIK5, GRIN2D, GRIP2, GRM2, GSE1, GSG1L, GSN, GTF2I, GTPBP3, H6PD, HASPIN, HCN2, HCN4, HDAC4, HECA, HECW1, HEXIM2, HHIPL1, HIC1, HIC2, HIF3A, HMCN2, HNRNPF, HOXA3, HOXA4, HOXA5, HOXA7, HOXB5, HOXC10, HOXC4, HOXD3, HS6ST1, HSPA12A, HSPG2, HTR3B, HTRA1, HYAL1, IBA57, IFFO1, IFFO2, IFI27, IFITM2, IGDCC4, IGF1R, IGF2BP1, IGSF21, IGSF9B, IL17RD, IL20RA, IL27RA, IL4I1, INA, INAFM2, INF2, INO80E, INPPL1, IPO13, IQCE, IRF7, ISYNA1, ITGAE, ITGB4, ITPK1, ITPKB, ITPR1, ITSN2, IZUMO1, JADE2, JDP2, JHY, JPH3, JPT1, KATNAL2, KAZN, KCNAB2, KCNC1, KCND3, KCNG1, KCNH2, KCNJ1, KCNJ4, KCNK4, KCNMA1, KCNN1, KCNQ1, KCNQ2, KCNQ4, KCNT1, KCP, KCTD6, KDM1A, KDM1B, KDM2B, KDM4B, KHDRBS3, KHNYN, KIAA0930, KIAA1217, KIAA1614, KIF16B, KIF17, KIF19, KIF21B, KIF26A, KIF26B, KIF6, KIRREL1, KIRREL3, KIT, KLF16, KLF9, KLHL29, KLHL35, KLHL6, KLK8, KNDC1, KRABD3, KRT40, KRT71, KRTAP10-2, KSR2, KTI12, LAMA3, LAMA5, LASP1, LAT2, LCA5, LCNL1, LDB3, LDLRAD4, LEF1, LGALS3BP, LGALS4, LGI1, LGI3, LGR6, LHPP, LHX2, LIMS2, LITAF, LMAN1L, LMCD1, LMF1, LMNB2, LMNTD2, LMOD1, LMTK1, LMX1B, LOC102723971, LOC400499, LPCAT1, LPIN2, LRCH4, LRCOL1, LRP5, LRP8, LRRC27, LRRC3, LRRC32, LRRC43, LRRC4B, LRRC56, LRRFIP1, LRRK1, LRSAM1, LSM12, LSM4, LSR, LSS, LTBP3, LTBR, LY6H, LYPD6B, LZTS1, MACROD1, MAD1L1, MAD2L2, MAGI1, MALRD1, MAMDC2, MAN1C1, MAP1LC3A, MAP1S, MAP3K11, MAP4, MAPK3, MAPKAP1, MARCKS, MARS1, MASP1, MAST1, MAST4, MATN2, MCF2L, MCOLN1, MCRIP2, MDFI, MED12L, MED21, MED29, MEGF11, MEGF6, MEIOC, MEPCE, METAP1D, METRNL, METTL17, METTL24, METTL27, MEX3A, MFNG, MFSD2A, MGAT1, MGAT4D, MGAT5B, MGLL, MGMT, MICAL3, MICALL1, MLC1, MLXIPL, MMP17, MMP28, MN1, MNT, MOB3A, MON1A, MORN3, MPND, MPPED1, MRC2, MROH1, MRPL28, MSI2, MSRB3, MTA1, MTFMT, MTUS2, MUC17, MUC4, MUC5B, MX2, MXRA7, MYBPHL, MYCN, MYH11, MYH14, MYH9, MYO15A, MYO18A, MYO1C, MYO1E, MYO9B, MYPOP, MYRF, NACC2, NAT16, NAT9, NBEAL2, NBL1, NCAN, NCEH1, NCOR2, NCS1, NDUFS5, NECAB1, NECTIN1, NEDD9, NEK6, NELFB, NEURL1B, NF2, NFAM1, NFATC1, NFIA, NFIC, NFIX, NFKBID, NGEF, NHERF1, NHERF2, NHSL3, NIBAN2, NINJ2, NINL, NIPAL4, NKAIN4, NKD1, NKD2, NKX6-2, NLRC5, NMNAT2, NNMT, NOL4L, NOS1AP, NOTCH1, NOTUM, NPAS2, NPFFR1, NPLOC4, NPRL2, NPTXR, NR5A1, NRP1, NRTN, NRXN2, NSMF, NT5C2, NTMT1, NTN1, NTNG2, NTRK2, NTSR1, NUP210, NUP93, OAF, OBSCN, OLFM1, OLFM2, ONECUT3, OPCML, OPN4, OPRD1, OSBPL1A, OSBPL5, OSTF1, OTOF, OTOP1, OTOS, OTUB1, P2RX5, P2RY11, P2RY2, P3H1, P3H4, PACRG, PACS1, PAK4, PALD1, PARG, PARP3, PARVB, PAX2, PAX7, PC, PCBP3, PCDH1, PCDH12, PCDHB1, PCDHGC3, PCGF3, PCNT, PCNX3, PDE10A, PDE1B, PDE2A, PDE4A, PDE4C, PDE4D, PDGFA, PDIA6, PDK2, PDLIM4, PDXK, PEAK3, PEAR1, PEBP4, PEMT, PEX14, PEX5L, PFKFB3, PGBD2, PHC2, PHF10, PHYHIP, PI4KB, PIEZO1, PIK3R2, PIKFYVE, PIP5K1C, PIPOX, PITPNC1, PITPNM3, PITX3, PKD1, PKNOX2, PLA2G4E, PLAC9, PLCB3, PLCD3, PLCG2, PLD4, PLD5, PLEC, PLEKHA4, PLEKHF1, PLEKHG3, PLEKHG5, PLEKHG6, PLEKHO2, PLIN1, PLIN2, PLLP, PLPP1, PLPP7, PLXNA4, PLXNB2, PLXNC1, PMEPA1, PNKD, PNKP, PODNL1, POLD4, POLR2J3, POU2AF2, PPFIA4, PPIF, PPM1F, PPOX, PPP1R14A, PPP1R16B, PPP1R1B, PPP1R37, PPP1R9B, PPP2CB, PPP2R2C, PPP2R5C, PPP6R1, PRDM16, PRDM2, PREX1, PRICKLE2, PRIMA1, PRKAG2, PRKAR1B, PRKCA, PRKCD, PRKCZ, PRKD2, PRKN, PRM2, PROB1, PROCA1, PROSER2, PROSER3, PRR12, PRR16, PRRX2, PRTN3, PSD, PSTPIP2, PTBP1, PTGES, PTGIS, PTK2B, PTK7, PTP4A3, PTPMT1, PTPN12, PTPRF, PTPRN2, PTPRR, PTPRT, PTRH1, PUSL1, PWWP2B, PXDC1, PXDN, PXN, PYY, QSOX2, QTRT1, RAB11FIP2, RAB15, RAB31, RAB36, RADIL, RAI1, RALGAPA2, RAMP1, RAP1GAP, RARA, RASA3, RASD2, RASGEF1A, RASGEF1C, RASGRP2, RASSF4, RASSF5, RBBP8NL, RBFOX3, RBM19, RBM20, RBMS3, RCC1, RCSD1, RDH12, RELT, REXO1, RFTN2, RGMA, RGS12, RGS20, RGS3, RHBDF2, RHOF, RHOT2, RICTOR, RIPOR3, RLF, RNF19B, RNF207, RNF208, RNF220, RNF223, ROCK2, RPH3AL, RPL27A, RPL36, RPTOR, RPUSD3, RREB1, RTN4R, RUNX1, RXRA, RYR1, RYR2, S100Z, SACK1F, SAFB, SAMD11, SAMD4B, SAMM50, SARDH, SART1, SBF2, SBNO2, SCAP, SCARA5, SCARF2, SCN4B, SCN5A, SCRT1, SCUBE1, SCUBE2, SDC4, SDCCAG8, SDK1, SDK2, SEMA3B, SEMA3D, SEMA4C, SEMA5B, SEMA7A, SENP3, SEPTIN9, SERPINE1, SERPINF1, SERPINF2, SERTAD2, SERTAD4, SETBP1, SETD1B, SF1, SH2B2, SH3BP2, SH3BP4, SH3GLB2, SH3PXD2A, SH3PXD2B, SH3RF3, SH3TC1, SHANK1, SHANK2, SHB, SHC1, SHC2, SHISA8, SHISAL1, SIGIRR, SIGLEC15, SIGLEC16, SIN3A, SIPA1L2, SIPA1L3, SIX5, SKI, SKOR1, SLC12A5, SLC12A7, SLC12A8, SLC16A6, SLC16A8, SLC18A3, SLC19A1, SLC1A3, SLC22A11, SLC22A23, SLC24A2, SLC25A39, SLC25A45, SLC27A3, SLC29A3, SLC29A4, SLC2A10, SLC31A1, SLC35F3, SLC35H1, SLC37A1, SLC39A11, SLC39A4, SLC43A2, SLC45A1, SLC45A3, SLC4A1, SLC4A2, SLC6A19, SLC6A3, SLC6A6, SLC6A7, SLC6A9, SLC7A5, SLC7A8, SLC9A1, SLC9A3, SLCO2A1, SLCO3A1, SLCO4A1, SMAD6, SMAD7, SMARCA2, SMCO4, SMG6, SMIM1, SMOC2, SMPD1, SMPD3, SMTN, SMYD2, SND1, SNED1, SNN, SNX19, SOBP, SORBS2, SORCS2, SP7, SPAAR, SPATA32, SPMAP2, SPSB1, SPTB, SPTBN5, SRCAP, SRCIN1, SRD5A1, SREBF1, SRGAP3, SRL, SRM, SRRM4, SRSF4, SSBP3, SSBP4, SSC4D, SSTR5, ST3GAL3, ST3GAL4, ST6GALNAC1, ST6GALNAC5, STARD3, STC2, STK11, STK24, STK32B, STK32C, STX1B, STX7, STX8, STXBP5, SULF2, SUMO3, SUN2, SUSD3, SV2C, SYN3, SYNDIG1, SYNE2, SYNE3, SYNE4, SYNGR1, SYNPO, SYT12, SYT2, SYT7, SYTL1, TACC2, TAOK2, TBC1D16, TBC1D8, TBCD, TBKBP1, TBXAS1, TCERG1L, TCF4, TCF7, TCF7L1, TCF7L2, TCFL5, TECPR1, TECR, TENM3, TESC, TESMIN, TET1, TET3, TFAP4, TFCP2L1, TFPT, TH, THOP1, THPO, THSD4, TIAM2, TIMP2, TIPE1, TIPIN, TLCD3B, TLE5, TMC6, TMC8, TMCC2, TMEM102, TMEM120A, TMEM121, TMEM132B, TMEM135, TMEM145, TMEM150B, TMEM151B, TMEM165, TMEM235, TMEM240, TMEM25, TMEM266, TMEM44, TMEM51, TMEM63A, TMEM63B, TMEM92, TMIE, TMPO, TMPRSS13, TMPRSS6, TMPRSS9, TMTC2, TNFRSF14, TNFRSF19, TNFRSF1A, TNFRSF1B, TNK2, TNN, TNNI1, TNNT3, TNRC18, TNS1, TNS3, TOM1L2, TOP6BL, TP53AIP1, TP73, TPGS1, TPPP3, TRABD2B, TRAPPC14, TRAPPC6A, TRAPPC9, TRIM17, TRIM29, TRIM50, TRIM67, TRIP6, TRMT1, TRPV4, TRRAP, TSC22D4, TSKU, TSPAN15, TSPAN18, TSPAN4, TSPAN9, TSPEAR, TSPOAP1, TTC7B, TTC9B, TTYH3, TUT4, TXNRD2, UBAC1, UBAP2, UBE2I, UBE2J2, UBE2O, UBOX5, UBXN2A, UCMA, UHRF1, UNC13A, UNC5A, UNC5CL, UNC79, UPK2, UPK3B, URB1, USP10, USP4, USP7, UTF1, VAC14, VAV2, VDR, VGLL4, VILL, VPS13D, VPS37B, VPS53, VSIG8, VWA2, VWA3B, VWA5B2, VWCE, VWF, WDR90, WDR93, WFDC1, WLS, WNK2, WNT4, WNT7A, WNT7B, WRN, WTAP, WWC1, WWOX, WWP2, XPO7, XXYLT1, XYLT1, YBX2, ZBBX, ZBTB17, ZBTB39, ZBTB46, ZBTB7A, ZBTB7B, ZBTB7C, ZC3H12A, ZC3H12D, ZC3H3, ZCCHC24, ZFPM1, ZFR2, ZFTA, ZFYVE28, ZHX2, ZMIZ1, ZMYND8, ZNF219, ZNF273, ZNF341, ZNF395, ZNF423, ZNF439, ZNF469, ZNF512B, ZNF536, ZNF598, ZNF609, ZNF764, ZNF804A, ZSCAN2, ZSWIM8

Column: Table_1.xlsx-Supplementary_Table_4-Unnamed_15
Caption: and Sox2, Nestin and SSEA-4 for NSCs; details for all antibodies are provided in **Supplementary Table 1**  Click here for additional data file
Genes (203): ABCC12, ABHD2, ABL1, ACOT12, ACP7, ACSL6, ADAM11, ADAMTS7, ADCY9, ADGRA1, ADNP, AIFM3, ARAP3, ARFGAP3, ASPSCR1, ASS1, ATF7IP2, ATP5ME, BAIAP2L2, BCL9L, BRD3OS, C1QL4, C1R, C2CD4C, C3orf62, CASQ1, CATSPERZ, CBFA2T3, CCDC32, CCNB2, CD4, CD58, CDK5, CDPF1, CFAP157, CHKA, CHTOP, CIBAR2, CKMT2, CLASRP, CNMD, COPZ2, COXFA4L2, CRABP1, CSF3R, CYB561D2, DAAM2, DDX17, DGAT1, DIP2C, DNAH7, DOCK3, DRD4, ECI1, EIF2AK4, EIF4EBP3, ENOSF1, EVI5, F11R, FAM174C, FBLIM1, FBXL5, FGFR1, FHL3, FLNC, FRMD1, FUOM, GAREM2, GARIN5B, GDPGP1, GLRX, GNA15, GNAI2, GRIFIN, GRK1, HBQ1, HES2, HSPA4L, IBTK, ICA1L, IFITM10, IFNGR2, INF2, ITGA9, KANK3, KAT6B, KBTBD12, KCNF1, KCNG2, KCNT1, KIF3C, KIFC3, KLC1, KNDC1, KRTAP10-2, LCN10, LRCOL1, LRFN3, LRRFIP1, MADCAM1, MAP1LC3A, MAP2K7, MARCHF11, MGAT3, MLXIPL, MROH5, MRPL58, MTDH, MYMK, NARS1, NHLRC4, NPTXR, NT5C1A, NT5C2, NUP85, NYNRIN, OTUD1, PARL, PCOLCE2, PDS5B, PDXK, PELI1, PGS1, PHYHD1, PHYKPL, PIANP, PIWIL1, PLAT, PLEC, PLPP4, PNPLA6, POMK, PPFIA1, PPP1R16A, PPP4R2, PRELID3A, PRND, PTAR1, PTCH2, PTPN5, PTPRE, RASGRP1, RASIP1, REEP1, RFX8, RGS4, RNF130, RNF157, RNF227, RPS6KA1, RRP9, SAMD10, SBK3, SCYL1, SERPINE1, SF3B5, SGF29, SH3GL3, SH3RF2, SLC35B3, SLC43A2, SLC9A3, SLC9C1, SMARCAL1, SMIM24, SNED1, SNX25, SNX4, SOX18, SPATA32, SPIRE2, SPTBN2, SSTR5, STARD3, STING1, SYNE3, TBC1D12, TCF15, TCF25, TF, TGM6, THEM6, TLE5, TMEM107, TMEM240, TMEM62, TNNI2, TPI1, TRIM32, TSGA10IP, TSPAN10, UAP1, UCN2, UPP1, UROC1, USP21, WDR45B, ZBED3, ZMYND8, ZNF101, ZNF541, ZNF629, ZNF707

Column: Table_1.xlsx-Supplementary_Table_6-Unnamed_4
Caption: and Sox2, Nestin and SSEA-4 for NSCs; details for all antibodies are provided in **Supplementary Table 1**  Click here for additional data file
Genes (1224): AAK1, ABCA4, ABCA7, ABCG1, ABHD14B, ABL1, ABLIM1, ABR, ABTB2, ABTB3, ACAD10, ACAP3, ACRBP, ACTB, ACTL6B, ACTL8, ACTN2, ACVRL1, ADAM19, ADAM8, ADAMTS14, ADAMTS17, ADAMTS2, ADAMTS20, ADAMTS4, ADAMTSL2, ADAMTSL4, ADAMTSL5, ADAP1, ADARB1, ADCY1, ADCY8, ADCYAP1R1, ADGRB1, ADGRL1, ADIRF, AEN, AFAP1, AFG1L, AGAP1, AGAP3, AGO2, AGPAT2, AGRN, AHDC1, AHNAK, AHNAK2, AHRR, AIF1L, AIP, AKAP7, ALDH4A1, ALK, ALPK2, ALPL, ALX4, ALYREF, AMDHD2, AMZ1, ANK1, ANKLE1, ANKRD13B, ANKRD6, ANKRD63, ANKS1B, ANKUB1, ANO1, ANO7, ANO9, ANXA11, AOC3, APBA2, APOBEC3H, ARHGAP10, ARHGAP33, ARHGEF10, ARHGEF10L, ARHGEF16, ARHGEF17, ARHGEF18, ARID1B, ARID3A, ARL14EPL, ARRDC1, ARVCF, ASAP1, ASGR2, ASIC1, ASPDH, ASPG, ASPNAT, ASS1, ASXL1, ATF3, ATN1, ATP10A, ATP10B, ATP1A2, ATP2A1, ATP2A3, ATP2B2, ATRNL1, ATXN1, ATXN10, ATXN7L3, AUTS2, B3GLCT, B4GALT2, BAD, BAHCC1, BAIAP2L2, BCAR1, BCAR3, BCL11A, BCL11B, BCL9L, BEGAIN, BFSP2, BID, BIN1, BMP8A, BMP8B, BORCS5, BRD4, BRI3, BRME1, BRSK1, BSG, BTBD2, BTBD9, C10orf71, C16orf96, C1QL4, C1QTNF12, C1QTNF8, C1orf167, C2orf92, C3orf62, C8orf74, CABP7, CACNA1B, CACNA1C, CACNA1G, CACNA1H, CACNA1I, CACNA2D2, CACNA2D4, CADM4, CALHM2, CAMKK1, CAMKMT, CAMTA1, CAPN2, CASKIN2, CASTOR1, CASZ1, CBFA2T3, CBLC, CBX6, CCDC158, CCDC40, CCDC57, CCDC85C, CCDC88B, CCDC9B, CCNP, CCT6A, CD151, CD247, CD44, CD74, CD79B, CDC37, CDC42EP4, CDH22, CDH23, CDH4, CDK14, CDKN1B, CECR2, CELF3, CELF5, CELSR1, CELSR2, CEP170B, CFAP251, CFAP73, CFAP74, CFAP77, CFAP97, CFLAR, CHD5, CHIT1, CHN2, CHST1, CHST11, CHST12, CHST13, CHST15, CHST3, CIB2, CIITA, CKB, CLDN5, CLEC16A, CLK3, CLMB, CLU, CMIP, CMTM8, CNN2, CNOT12, CNPY1, CNTNAP2, COBL, COL13A1, COL14A1, COL16A1, COL18A1, COL1A1, COL20A1, COL23A1, COL26A1, COL27A1, COL5A1, COL6A6, COL9A3, COLQ, COMP, CORIN, CORO1A, CORO2B, CORO7-PAM16, CORT, COTL1, COXFA4L2, CPLX1, CPLX2, CPNE5, CPZ, CREB3L1, CRIM1, CRIP2, CRISPLD2, CRLF1, CRYAB, CRYBG1, CRYBG2, CSNK1E, CTBP2, CTIF, CUEDC1, CUX1, CUX2, CX3CL1, CXCL14, CXXC5, CYB5R2, CYC1, CYFIP1, CYGB, CYP2W1, CYTH3, CYTH4, DAGLA, DAP3, DAZAP1, DBP, DCAKD, DCLK2, DCPS, DCTN6, DDRGK1, DENND1A, DENND1C, DENND2B, DENND3, DFFB, DHX34, DIDO1, DIP2C, DIPK1B, DIPK1C, DISP3, DLGAP2, DLGAP3, DLGAP4, DLL1, DMPK, DMTN, DNAAF5, DNAH10, DNAH17, DNAH8, DNAI2, DNAJB5, DNASE1L2, DNM3, DNMT3A, DNMT3L, DOCK6, DOK7, DPEP1, DPF3, DPP4, DPYSL2, DRAXIN, DRC9, DSCAM, DSCAML1, DTD1, DYNC1I1, EBF2, EDN2, EEF1A2, EEIG1, EEPD1, EFCAB12, EFCAB8, EFCC1, EGFL7, EGFR, EGLN2, EHBP1L1, EHMT1, ELAVL1, ELFN1, ELFN2, EMID1, ENAH, ENPP2, EOGT, EPHA10, EPHB2, EPS8L2, ERBB2, ERBIN, ERI3, ERN1, ESPN, ETV3L, ETV5, EVA1C, EVI5L, EXD3, EXOC3L4, FAAP20, FAM107A, FAM110D, FAM171A2, FAM174C, FAM178B, FAM181A, FAM184B, FAM222A, FAM227A, FAM53B, FARP1, FARP2, FBLIM1, FBN1, FBRSL1, FBXL18, FBXO2, FBXO21, FBXO31, FBXO43, FCGRT, FCHO1, FDFT1, FEZ1, FGD3, FGF1, FGF12, FGF6, FGFR1, FGFR2, FGFRL1, FGGY, FHOD3, FLRT1, FNDC3B, FNDC5, FOSL2, FOXJ2, FOXK1, FOXL1, FOXL3, FOXO6, FOXP1, FREM1, FRMD1, FRMD6, FRMPD2, FUZ, FXYD6-FXYD2, FZR1, GAA, GABBR2, GABRG3, GALNT12, GALNT14, GALNT17, GALNT2, GALNT9, GAS6, GATAD1, GATAD2A, GATAD2B, GATD1, GBGT1, GCK, GDF1, GFPT2, GIGYF1, GIT1, GLI2, GMFG, GNA11, GNG13, GNG4, GNG7, GOT2, GPC1, GPER1, GPR157, GPR161, GPR162, GPSM1, GPT2, GPX4, GRAMD2A, GRID1, GRIK3, GRIK4, GRIN2A, GRIN2C, GRIN3B, GRINA, GRM4, GSE1, GSN, GTPBP3, HAGH, HAGHL, HASPIN, HCN4, HIC1, HIC2, HIP1, HIVEP2, HK1, HLCS, HMCN2, HNRNPA1L3, HNRNPH1, HOATZ, HOXA3, HOXB3, HOXB5, HOXC4, HOXC5, HPCAL1, HPCAL4, HS3ST2, HS6ST1, HSD17B1, HSPB1, HSPB6, HSPG2, HTR3C, HTRA3, HVCN1, IDUA, IFFO1, IFFO2, IFITM2, IFNL4, IGDCC4, IGF2BP2, IGFBP2, IGFBP7, IL17REL, IL21, IL4I1, INF2, INPP5A, INS-IGF2, INTS3, IQCE, IRAG1, IRF2BPL, IRF5, IST1, ITGA3, ITGA9, ITGAE, ITPKB, ITPR1, JADE1, JAG2, JARID2, JPH3, JTB, JUP, KANK2, KANK3, KASH5, KATNAL2, KAZN, KBTBD4, KCNAB2, KCNC1, KCNH2, KCNIP1, KCNK2, KCNMA1, KCNN1, KCNQ1, KCNQ2, KCNQ3, KCNQ4, KCNT1, KCP, KCTD18, KDM3B, KDM4B, KDR, KIAA0513, KIAA0930, KIAA1549, KIAA1549L, KIAA1671, KIF19, KIF26A, KIF26B, KIRREL3, KL, KLF13, KLF15, KLHL21, KLHL29, KLK8, KMT5A, KMT5B, KMT5C, KNDC1, KRT16, KRT71, KSR1, LAG3, LAIR1, LAMA5, LAMB1, LAMC3, LBHD1, LBX1, LCN15, LDB3, LDLRAD4, LDLRAP1, LENG9, LGR4, LHPP, LHX4, LHX9, LIMK1, LIN54, LINGO1, LKAAEAR1, LLGL1, LLGL2, LMCD1, LMF1, LMOD1, LMTK1, LMX1B, LOC400499, LONP1, LOXL1, LOXL3, LRFN4, LRIG1, LRP5, LRRC23, LRRC75B, LRRFIP1, LRRK1, LRSAM1, LSAMP, LSP1, LTBP2, LTBP3, LYL1, LYPLA2, MACROD1, MAD1L1, MAGI1, MAML2, MAP2K6, MAP3K20, MAP4, MAP7D1, MAPK12, MARF1, MARK2, MARK4, MARS1, MATR3, MBNL2, MCF2L, MCHR1, MCRIP2, MCTP2, ME3, MED25, MEGF6, MEIOC, MEIS1, METTL21C, MEX3A, MEX3B, MFGE8, MFHAS1, MFSD12, MFSD2B, MGAT3, MGAT5B, MGMT, MICAL3, MICALL1, MICALL2, MIEN1, MINDY4B, MLLT1, MLLT6, MLXIP, MMD, MMP15, MN1, MNT, MPRIP, MRAS, MRC2, MRI1, MRNIP, MROH1, MS4A15, MSH4, MSI2, MSRB1, MTA1, MTCH1, MTMR7, MTSS1, MTSS2, MUC2, MUC4, MUC5B, MVB12B, MYBPC2, MYBPHL, MYH14, MYL3, MYLK4, MYO15B, MYO18A, MYO18B, MYO7B, MYO9B, MYRF, MYT1, MYT1L, N4BP3, NACC2, NBL1, NBPF1, NCAN, NCKAP1L, NCKAP5L, NCOR2, NCS1, NDRG4, NDUFAF3, NEB, NECTIN1, NEDD4L, NEK6, NELFB, NFATC1, NFATC2, NFIC, NFILZ, NHERF2, NIBAN2, NKAIN4, NLRC5, NNMT, NNT, NOL4L, NOP56, NOS3, NOTCH1, NOTUM, NPC1, NPIPB15, NR2F6, NR5A1, NRBP2, NRTN, NRXN2, NRXN3, NTHL1, NTMT1, NTN1, NTN3, NTNG2, NTSR1, NXN, OAF, OAZ1, OCA2, OLFM1, OPRD1, OSBPL10, OSBPL2, OSBPL3, OSBPL5, OSM, OSTN, OTOF, OTUB1, OTUD7A, OTULINL, OVCA2, P2RX5, P2RY6, PABPC1L, PACS1, PACS2, PAIP2, PAK6, PALD1, PARD3, PARD3B, PARP10, PCDH12, PCDHGC3, PCOLCE, PDCD11, PDE8A, PDGFB, PDIA5, PDZD2, PDZD7, PEAR1, PER2, PFN1, PGGHG, PHETA2, PHF2, PHF21B, PHGDH, PIEZO1, PIF1, PIK3CD, PIKFYVE, PIM3, PINX1, PIP5K1C, PITPNM2, PITPNM3, PIWIL1, PKIG, PKP3, PLA1A, PLAGL2, PLAT, PLCB3, PLEC, PLEKHA1, PLEKHG3, PLEKHG4B, PLIN1, PLK5, PLLP, PLPP7, PLXNA2, PLXNA4, PLXNB2, PMEPA1, PNKP, PNPLA7, PODNL1, PODXL2, POLD1, POLN, POU2F2, PPFIA4, PPM1G, PPP1R12C, PPP1R14A, PPP1R16A, PPP1R16B, PPP1R37, PPP1R3G, PPP2CB, PPP2R2C, PPP4C, PPP5C, PPRC1, PRDM1, PRDM16, PREX1, PRKAG2, PRKCA, PRKCB, PRKCD, PRKCE, PRKCG, PRKCZ, PRKG1, PRMT7, PROZ, PRPF40B, PRR15, PRR36, PRR5, PRR5L, PRRC2B, PRRX2, PRSS55, PSMG4, PTDSS2, PTGES, PTGS1, PTK7, PTN, PTP4A3, PTPN21, PTPN3, PTPN5, PTPN6, PTPRF, PTPRG, PTPRN2, PTPRR, PTPRS, PTPRT, PUSL1, PWP2, PWWP3A, PXDN, PXN, PYROXD2, QTGAL, R3HDM4, RAB11FIP4, RAB36, RAB40C, RAB7A, RAD51B, RAD54B, RAD9B, RALGPS1, RANBP10, RANBP3, RAP1GAP, RAP1GAP2, RAPGEF1, RAPGEF3, RAPGEFL1, RARRES2, RASA3, RASGEF1C, RASGRF1, RASSF5, RBFOX3, RBM14, RBM15, RBM19, RBM23, RBMS1, RCAN1, RERE, REXO1, RFT1, RFTN1, RFX2, RGS10, RGS3, RGS7, RGS8, RHBDF1, RHO, RHPN1, RIMBP2, RIN2, RIN3, RNF122, RNF214, RNF215, RNF220, RNPEPL1, ROPN1, RP1L1, RPH3AL, RPL10A, RPL36, RPS29, RPTOR, RRAS, RRAS2, RTL1, RTN4R, RTN4RL1, RUNX1, RUNX2, RXFP4, RXRA, RYR1, S1PR2, SACK1F, SACK1H, SAMD11, SAMD14, SBF2, SBNO2, SCARA3, SCARB1, SCN5A, SCRT1, SCRT2, SCUBE1, SDC4, SDK1, SDK2, SELENOO, SEMA4C, SEMA7A, SEPTIN9, SERINC2, SERPINE1, SFMBT2, SGSM2, SH3BP2, SH3BP5, SH3GL1, SH3PXD2A, SH3RF2, SH3TC1, SHANK1, SHANK2, SHB, SHC2, SHISA2, SHISAL1, SIPA1, SIPA1L2, SIPA1L3, SIRPA, SIX5, SKAP1, SLC12A7, SLC12A8, SLC12A9, SLC13A4, SLC16A3, SLC19A1, SLC1A7, SLC22A11, SLC22A14, SLC25A1, SLC25A22, SLC25A42, SLC26A8, SLC27A5, SLC29A3, SLC2A4RG, SLC35B2, SLC37A1, SLC37A4, SLC39A11, SLC41A1, SLC41A3, SLC43A2, SLC66A3, SLC6A18, SLC6A6, SLC75A1, SLC9A1, SLC9A2, SLC9A3, SLC9A9, SLC9B2, SLCO3A1, SLCO4A1, SLIT1, SLITRK5, SLX4IP, SMAD6, SMAD7, SMARCD3, SMG6, SMIM28, SMIM41, SMOX, SMTNL2, SNAI3, SNRNP70, SNX33, SNX9, SORBS2, SORCS2, SOX15, SPAAR, SPAG4, SPATA32, SPON1, SPON2, SPSB1, SPSB3, SPTB, SPTBN2, SRD5A1, SRGAP3, SRRM3, SS18L1, SSBP3, SSBP4, SSC4D, STAP1, STARD3, STC2, STK10, STK17A, STK24, STK32C, STKLD1, STON2, STT3B, STX1B, SUFU, SULF2, SULT2B1, SUN1, SUN2, SUN5, SYK, SYMPK, SYNC, SYNGR1, SYNM, SYT2, SYT6, SYT7, SYTL3, TACC1, TAF4, TAFA2, TAFA3, TAFA5, TAGLN, TAMALIN, TAPBPL, TBC1D16, TBC1D22A, TBC1D22B, TBXAS1, TCEA2, TCEA3, TCF25, TCF4, TCF7L1, TCF7L2, TEAD3, TECPR2, TEX36, TFB1M, TFF3, TGIF1, THBS2, THEMIS2, TIAM2, TIMM44, TLCD4, TLE5, TMC2, TMC6, TMEM114, TMEM117, TMEM120A, TMEM121, TMEM132C, TMEM132E, TMEM143, TMEM145, TMEM176B, TMEM179, TMEM184B, TMEM190, TMEM250, TMEM79, TMIE, TMPRSS3, TNFAIP2, TNFAIP8, TNFRSF13C, TNFRSF1B, TNFRSF6B, TNFRSF8, TNFSF13, TNK2, TNNI1, TNNT1, TNRC18, TNS3, TP53AIP1, TP53I11, TP73, TPM4, TPST2, TRABD2B, TRANK1, TRAPPC9, TRERF1, TRIM2, TRIM62, TRIM7, TRIO, TRPM2, TSNARE1, TSPAN18, TSPAN32, TSPAN9, TSPEAR, TSPO, TSPOAP1, TTBK1, TTC7A, TTC9C, TTLL11, TTYH1, TTYH2, TTYH3, TWF2, TXNRD2, TYK2, UAP1L1, UBAC1, UBE2I, UBE2QL1, UBTF, UBXN2A, UCKL1, UGT8, UNC13A, UNC45A, UNC5A, USH1G, USHBP1, USP3, USP43, UXS1, VAC14, VAV2, VDR, VHL, VPS9D1, VSIG8, VSTM2B, VSTM2L, VWA1, VWF, WASF2, WDFY2, WDR24, WDR6, WDR7, WDR76, WDR88, WDR90, WFIKKN1, WNT11, WNT3, WNT3A, WNT7B, WRN, WWOX, WWP2, WWTR1, XYLT1, YWHAH, ZBTB16, ZBTB17, ZBTB4, ZBTB46, ZBTB7A, ZBTB7C, ZC3H18, ZC3H3, ZFHX3, ZFPM1, ZFTA, ZFYVE28, ZHX2, ZMAT3, ZMIZ1, ZMYND8, ZNF14, ZNF160, ZNF423, ZNF441, ZNF469, ZNF57, ZNF609, ZNF618, ZNF704, ZNF710, ZNF764, ZNF787, ZNRF1, ZSCAN10, ZSWIM4

Column: Table_1.xlsx-Supplementary_Table_6-Unnamed_12
Caption: and Sox2, Nestin and SSEA-4 for NSCs; details for all antibodies are provided in **Supplementary Table 1**  Click here for additional data file
Genes (165): AARS1, ABTB1, ADAMTS3, ADGRE5, AIFM3, AK1, ALLC, ANAPC11, ANKRD31, ANLN, ANO1, ASGR2, ASS1, ATP5F1E, BEST1, BNIP3, BRAP, BTG4, C11orf52, C16orf46, C1orf167, CARHSP1, CARMIL2, CBY1, CCDC126, CCDC183, CCDC42, CD93, CDH23, CERS2, CFAP300, CHAC1, CHKA, COPS9, COX7A2L, CRACR2A, CRTC3, CRYBG2, CSF3R, CTF1, CYGB, DAPL1, DNAAF2, DNAI3, DOK7, DTX1, DYNLRB2, ELANE, EMILIN2, ENO2, FAM133B, FAM174B, FCGRT, FGF3, FGFRL1, FILIP1, FOXJ1, FRRS1L, FUCA2, FXYD3, GGCT, GPR20, GRHL1, GRK1, GTSE1, HDAC11, HOXC9, HPCAL1, HR, HSBP1L1, IGFBP4, IMP3, IPO13, JMJD8, JOSD2, JPH2, KBTBD12, KCNG2, KIFC3, KISS1, KLHL30, KNDC1, KRTAP10-6, LINGO1, LMBR1, LRP5, LZTS1, MAP2K7, MBD3, MCM5, MEIS3, METTL24, MIDN, MRFAP1L2, MRPL23, MRPL55, MTARC1, MYL12B, NCMAP, NDUFS3, NGF, NOTCH3, NPBWR2, NPTXR, NUP85, OTUB1, PALMD, PAM16, PDSS2, PENK, PGA3, PHF11, PLEKHF1, PLEKHG6, PLXNA1, PRELID3A, PRSS56, PSPN, RAB11FIP4, RAB37, RNF13, RPH3AL, RPL26L1, SCAF11, SDHAF1, SEC61A1, SEMA4B, SF3A3, SIRPA, SLC16A5, SLC47A2, SLC52A2, SLC75A1, SMDT1, SMOC2, SPNS2, SSTR3, STEAP1B, STMND1, STPG3, SUSD2, SYT7, TBC1D10C, TCF12, TCP11L2, TESC, THEM6, TMEM176A, TMEM240, TMEM61, TNFRSF14, TNS3, TOP1MT, TRIM14, TRIM62, TSPAN17, TXNDC5, UNC80, UQCC3, VSIR, YIF1A, ZNF433, ZNF513, ZNF554, ZNF629
